Source: Rummagene, which extracts columns of genes from supplementary tables. Genes are given as human symbols even where the study used another organism, and not in the table's order.

Genes (16): CCL2, CCL5, CXCL10, CXCL9, EGF, HGF, IL10, IL13, IL15, IL17A, IL2, IL4, IL5, IL6, IL7, VEGFA
Column: leu2011251a.nxml--Cytokines_pg_ml
Caption: protein-1 and vascular endothelial growth factor were significantly different between the two disease groups (**Table 4**)  Comparison of plasma cytokine levels between 78 patients with de novo MDS and 127 patients with primary myelofibrosisIL-1βIL-1RAIL-2IL-2RIL-4EGFIL-5IL-6IL-7IL-8IL-10FGF-bIL-12IL-13IL-15IL-17TNF-αG-CSFIFN-αIFN-γGM-CSFMIP-1αMIP-1βHGFCXCL10MIGEOTAXINRANTESMCP-1VEGF

Paper: PMC3364441
